Gene lists read by software from the paper's tables and supplementary files (Rummagene). Names were converted to human gene symbols, whatever the organism studied; row order is not kept.

Genes (5): S100A7, C7, S100A7A, STMN2, KRT17
Column: v1.xml-Table_3-Top_Gene

Paper: PMC4469521
